Source: Rummagene, which extracts columns of genes from supplementary tables. Genes are given as human symbols even where the study used another organism, and not in the table's order.

Genes (6): GAPDH COL2A1 SOX9 MMP13 MRC1 ARG1
Column: v1.xml-Table_5-Target_gene

Paper: PMC13734778
